Gene lists read by software from the paper's tables and supplementary files (Rummagene). Names were converted to human gene symbols, whatever the organism studied; row order is not kept.

Genes (5): CRH, NR2E1, CLDN5, PCP2, SLC6A4
Column: 1155.nxml--Gene
Caption: Yes; see Figure 2 and **Table 4**  Summary of cre-reporter expression pattern for 10 strainsCLDN5CRHPCP2SLC6A4NR2E1

Genes (20): PITX3, SOX3, GPR88, NEUROD6, SPRY1, KCNA4, PCP2, SLITRK6, AGTR1, CRH, S100B, OLIG1, HTR1B, CLDN5, SLC6A4, FEV, UGT8, NR2E1, NPY2R, TNNT1
Column: 1155.nxml--Gene_genomic_region
Caption: Yes; see Figure 2 and **Table 4**  Summary of cre-reporter expression pattern for 10 strainsCLDN5CRHPCP2SLC6A4NR2E1

Paper: PMC6456315
